Paper: PMC2982099
Gene lists read by software from the paper's tables and supplementary files (Rummagene). Names were converted to human gene symbols, whatever the organism studied; row order is not kept.

Column: E09-12-1049_siRNA_library_information.xls-Sheet1-Unnamed_1
Caption: [Supplemental Materials]
Genes (127): ACTR1A, AKAP9, AKNA, ALMS1, ANKRD26, CCDC15, CCNE1, CCNE2, CCP110, CDC25A, CDC25B, CDC25C, CDK2, CDK4, CDK5RAP2, CDK6, CEP120, CEP128, CEP135, CEP152, CEP164, CEP170, CEP192, CEP250, CEP290, CEP295, CEP350, CEP41, CEP43, CEP57, CEP63, CEP68, CEP70, CEP72, CEP76, CEP78, CEP89, CEP97, CETN2, CETN3, CKAP5, CLASP1, CNTRL, CNTROB, COPS5, CPAP, CROCC, CSNK1D, CSNK1E, CUL1, CUL2, CUL3, CUL4A, CUL4B, DAB2IP, DCTN1, DCTN2, DCTN3, DYNC1H1, DYNC1I2, DYNC1LI1, DYNC2H1, DYNLL1, EDC4, FBXW7, FOXJ1, GOLGA3, HAUS2, HAUS3, HAUS4, HAUS5, HAUS6, HEMGN, HSP90AA1, KIF2A, LRRC45, LRRCC1, LZTS1, MAPRE1, MYO1G, NDE1, NEDD1, NEDD8, NEK2, NIN, NME7, ODF2, OFD1, PAFAH1B1, PCM1, PCNT, PIBF1, PLK1, PLK2, PLK3, PLK4, POC1A, POC1B, POC5, PPP2R1A, PPP2R1B, PRKACA, PRKAR2A, PRKAR2B, SASS6, SAXO6, SCLT1, SDCCAG8, SFI1, SKP2, SPICE1, SSNA1, TUBA1A, TUBA1B, TUBA4A, TUBB, TUBB4B, TUBG1, TUBGCP2, TUBGCP3, TUBGCP4, TUBGCP5, TUBGCP6, UBA1, WRAP73, YWHAE, YWHAG
